Paper: PMC12512507
Gene lists read by software from the paper's tables and supplementary files (Rummagene). Names were converted to human gene symbols, whatever the organism studied; row order is not kept.

Column: or-54-06-08998.nxml-Table_I-Gene; or-54-06-08998.nxml-Table_II-RFC_family_members
Genes (5): RFC4, RFC2, RFC3, RFC1, RFC5
